Paper: PMC8296688
Gene lists read by software from the paper's tables and supplementary files (Rummagene). Names were converted to human gene symbols, whatever the organism studied; row order is not kept.

Column: 13052_2021_1112_MOESM2_ESM.xlsx-Sheet1-Gene_refGene
Caption: (ESP6500, http://evs.gs.washington.edu/EVS/), and an in-house database (the retained variants are listed in Supplementary Table **2**)  Additional file 2
Genes (232): KRT10, TECPR2, PLAU, PCNT, HERC2, POLH, NPC1, KRT18, MYH14, CLPB, CD209, CPS1, AP3D1, SCN1A, VWF, DYSF, LAMC3, NUBPL, F5, KLLN, MXI1, ZMYND11, NR3C2, SLC26A8, RYR2, IFIH1, ATN1, HAVCR1, ENPP1, TEAD1, THRA, TP53, SLC19A3, CARD14, DRC1, POLR3A, NHEJ1, SETX, SLC4A11, APOL4, FOXP2, TELO2, MUC5B, HLA-A, NDUFA10, KRT81, TTBK2, TNNT1, ADAMTS17, IL21R, TNXB, ATP7B, COQ8B, NBAS, PLCG2, NUP155, CALR, POLE, MYO9B, SBF2, COL6A3, TRPM4, COL1A2, SLC5A2, MANBA, SCARF2, LAMA2, CYP2D6, PCLO, TRIOBP, SLC30A10, LDLR, TAPT1, PGAP2, ALS2, DNMT1, PSPH, SON, BLM, DSC3, TNNI3K, RP1L1, SHROOM4, OXCT1, GRM6, PEX5, ALDH18A1, CD207, HADHB, FLG, EYS, SI, MMP21, ORAI1, PDE11A, DMXL2, POR, MN1, CHRNA3, PER2, LAMA1, CFTR, CUBN, STAG3, DNAJC3, ABCG8, RELN, SPG11, PFN1, C2CD3, KCNQ4, NALCN, COQ6, SERPINB7, RAX2, TBP, ALK, ARID1B, LIPE, COL1A1, LRP1, KLF1, IRS1, KRT4, FOXP1, ELMO2, PDE6A, FCGR3A, ZEB1, ITPA, TUBG1, OTOF, GHR, ADAM17, PLCB1, GSN, KRT2, SYNE1, ABCA7, DPM3, TLE6, PNPT1, SLC35A2, KAT6A, COL25A1, LIPH, ITGA6, COL6A2, PPARGC1B, MYH7, AASS, FSCN2, NDUFS1, AKR1C2, CEBPA, MED25, ASIP, POLR3B, SYNE2, CACNA2D4, NME1, RTTN, AGRN, CSPP1, MEF2A, LAMA3, RECQL4, CLN3, HSPG2, EGFR, PYGL, CPAMD8, AAAS, TSPEAR, UNC93B1, HLA-B, DSPP, AMER1, GLRA1, SIPA1L3, IRF5, DCHS1, TECTA, WFS1, VEGFC, ANKRD11, CCDC50, ITGB3, MBD5, MESP2, ATL1, SHANK3, CACNA1A, PKD1, A2M, HLA-G, TRPA1, TOR1AIP1, DNAAF3, MYO5B, ZNF469, SEC63, TTN, DBT, PRSS1, DBH, JAG1, PPOX, UROC1, TRPV3, ANLN, CAMTA1, SDHA, DIAPH2, PRPH2, FEZF1, TSPYL1, ARSA, DSP, ITPR2, EPX, INF2, GPR101, COL18A1, GUCY2D, AQP7, SACS, CDH1, LINS1, CLRN1, SCNN1B, RARS1
